Paper: PMC7751343
Gene lists read by software from the paper's tables and supplementary files (Rummagene). Names were converted to human gene symbols, whatever the organism studied; row order is not kept.

Column: Supplementary_Data2.xlsx-Table_SIII-Unnamed_1
Caption: P4HB. A total of 233 genes co-expressed with P4HB were selected from TCGA-BLCA database (**Table SIII**)  Supporting Data
Genes (232): APMAP SPINT1 KDELR1 MARF1 TMED3 SLC50A1 TNRC6B RAD51 SLC25A39 GALK1 SLC66A1 ECE2 CANT1 MOGS NPLOC4 MRPL58 TRAF5 ZDHHC12 DDOST H2AX C11orf98 POC1A KPNA5 COASY SRPRB PHF21A YIPF2 RNF181 DOP1A PHB1 ASF1B PPP1R12A MED19 UQCC3 ANAPC11 TUBE1 CAPG REV3L LRRC45 LMAN2 ARHGDIA KMT2A MFSD11 SLC52A2 CHMP4B MED8 CYB561 MTR PUSL1 SCYL1 CFL1 ARID4A PGP ZFYVE19 CALR UBAC2 KDELR2 ABCF3 DNASE2 SYNGR2 RALGAPA1 RPN2 ADPRS PDIA3 OGFOD3 MANF STT3A FBXO30 OTX1 BCAP31 CDC20 PJA2 NME1 BRMS1 RER1 BIRC5 FTSJ3 SENP6 EPM2A HM13 GPS1 ALG3 ST14 GGCT UBE2C CCDC137 CCDC167 SDF2L1 AURKAIP1 SEC13 TMEM132A CENPM EBP DBI KRT18 POLR2G HSPA5 GPR135 RAB5IF TTBK2 JTB SEC61A1 ERAL1 SDF4 ATP6V0B SLC39A7 GRN TMED9 LYRM7 SCAMP3 VPS25 PIGU C1QTNF6 RPN1 BCL2L12 GPATCH2L CHD1 FKBPL PSMD3 CTSA DCXR PPP1CA YIF1A VAMP8 LRRC59 MRPL12 POP7 MIDEAS CHPF POR CLPTM1 ERGIC3 DUS1L NHERF1 TMUB1 SLC39A11 GGCX ATAD3A TOGARAM1 TMEM208 GMPPA XYLT2 PRR19 TLCD1 YIF1B AUP1 CHD9 TMEM214 PRDX4 PLOD1 PLA2G15 POLDIP2 NAGK HERC1 ZFPL1 PPIB CST6 PTBP2 JPT1 MRPL14 TACO1 PSMG3 ELOVL1 CPTP TMEM147 ZSWIM6 C1orf122 NEU1 NOP10 NAGLU SLC25A10 PKMYT1 EDEM2 SRP68 ABHD12 MRPL27 PRPSAP1 DNAJB11 CDC6 DHCR7 EFNA4 TMC6 COPG1 TMEM258 SLC35B1 BLOC1S3 PNISR TEDC2 EIPR1 CHMP6 FOXK2 PDIA4 MAN1B1 PCYT2 SLC38A10 CDK16 ORMDL2 SELENOH SLC35A2 NECTIN2 SSU72 PREB SDF2 FAAP24 UBALD2 MRPS7 ATG2B RCC1 TBCD CENPX OXLD1 PSMC5 TK1 MRPS23 PAFAH1B3 OSTC SLC38A12 NSDHL AP2S1 NUP85 SMARCD2 ATP6AP1 EIF4A3 CREBRF MYDGF P4HB TPRA1 KIAA2013 RFNG SIRT7 ALYREF CYBC1
